Paper: PMC8649871
Gene lists read by software from the paper's tables and supplementary files (Rummagene). Names were converted to human gene symbols, whatever the organism studied; row order is not kept.

Column: EMMM-13-e14887-s008.xlsx-MOS-directed_Decay_Genes-Dataset_EV1_Human_MOS-directed_decay_genes_during_oocyte_maturation_using_RNA-seq
Caption: genes from human GV to MII oocytes (Fig 4 E and F and Dataset **EV1**)  Dataset EV1  Click here for additional data file
Genes (1922): AAAS, AAMDC, AASDH, AATF, ABCB4, ABCC6, ABCD4, ABCF2, ABCF3, ABHD11, ABHD12, ABHD14A, ABHD5, ABR, ABT1, ACAA1, ACACA, ACADVL, ACAT1, ACO2, ACOT13, ACOT4, ACOT8, ACOT9, ACTG1, ACTG2, ACYP2, ADA, ADAM10, ADAM19, ADARB2, ADCK5, ADH5, ADI1, ADIPOR1, ADPGK, ADPRM, ADSL, AEBP2, AGK, AGPAT2, AGR2, AGTRAP, AHCY, AHCYL2, AHRR, AIDA, AIP, AK3, AKAP19, AKR1A1, AKR1B1, AKR1B10, AKR1E2, AKR7A2, ALDH1A2, ALDH1L1, ALDH7A1, ALDOA, ALG14, ALG1L2, ALG3, ALG6, ALG8, ALKBH2, ALKBH3, ALKBH4, ALKBH5, ALYREF, AMBP, ANAPC16, ANAPC5, ANAPC7, ANGEL2, ANKH, ANKRD40CL, ANKS4B, ANTKMT, ANXA11, ANXA7, AP1M1, AP1M2, AP1S3, AP2M1, AP2S1, AP3S2, APEX2, APH1B, APMAP, APOC1, APOO, APRT, APTX, ARF3, ARF4, ARFIP2, ARG2, ARHGAP19, ARL16, ARL2, ARL2BP, ARL6, ARL6IP1, ARLN, ARMC2, ARPC1A, ARPC3, ARPP19, ARRDC1, ART5, ASB2, ASF1A, ASGR1, ASMTL, ATAD1, ATAD3C, ATG101, ATG16L2, ATG4B, ATG4C, ATG7, ATOX1, ATP13A2, ATP1B3, ATP2B2, ATP5F1A, ATP5F1C, ATP5F1D, ATP5IF1, ATP5MC1, ATP5MF, ATP5MG, ATP5MJ, ATP5MK, ATP5PB, ATP5PO, ATP6AP1, ATP6AP2, ATP6V0E1, ATP6V0E2, ATP6V1B2, ATP6V1E1, ATP6V1F, ATP6V1H, ATP9B, ATPAF2, ATPSCKMT, ATRAID, AUH, AUP1, AURKAIP1, AURKB, AVEN, AVPI1, B2M, B3GALNT1, B3GNT4, B4GALT1, B4GALT7, B9D1, B9D2, BAALC, BABAM2, BACE1, BANF1, BATF3, BBIP1, BCAP31, BCAS2, BCS1L, BDH2, BET1, BFSP2, BHLHE40, BICDL1, BLOC1S2, BLOC1S5, BMP15, BMP2K, BMP6, BNIP3, BOLA1, BOLA3, BORCS5, BRD9, BRIX1, BRK1, BRMS1, BSDC1, BTD, BTF3L4, BUB3, BUD23, BUD31, BYSL, C10orf143, C11orf58, C12orf75, C13orf42, C17orf58, C19orf25, C19orf53, C1QBP, C1QTNF4, C1orf122, C1orf146, C1orf174, C1orf50, C1orf53, C1orf54, C1orf56, C2orf76, C4orf51, C5orf58, C6orf52, C8orf76, CAB39, CACNA1C, CACYBP, CALB1, CALHM4, CALM2, CALM3, CALN1, CAMKMT, CAPN13, CAPZA2, CARD19, CASP2, CASP9, CATSPERG, CAVIN3, CBLN4, CCDC106, CCDC12, CCDC124, CCDC13, CCDC157, CCDC167, CCDC60, CCDC81, CCHCR1, CCL20, CCL24, CCM2, CCNB1IP1, CCNB2, CCNC, CCNH, CCNP, CCR3, CCS, CCSER1, CCT4, CCT6A, CCT7, CCZ1, CD320, CD36, CD37, CD47, CD59, CD63, CD81, CD83, CD9, CDA, CDADC1, CDC123, CDC26, CDC42EP3, CDC42SE1, CDC42SE2, CDH12, CDK2AP1, CDK5, CDKN3, CDNF, CDV3, CEBPB, CELA1, CELA3A, CENPM, CENPP, CENPV, CENPW, CEP15, CEP20, CERS4, CERS5, CETN2, CETN3, CFAP251, CFAP58, CFAP68, CFAP95, CFAP96, CFD, CGREF1, CHCHD5, CHCHD6, CHCHD7, CHEK2, CHIC2, CHID1, CHLSN, CHMP1A, CHMP2A, CHMP5, CHMP7, CHST13, CHST4, CHTOP, CIAO1, CIAO2A, CINP, CIRBP, CKB, CKMT2, CKS1B, CKS2, CLDN10, CLDN11, CLEC10A, CLEC3A, CLEC4C, CLK4, CLN3, CLN5, CLPB, CLTA, CLTB, CMC1, CNDP2, CNIH4, COA3, COA6, COA8, COG4, COG8, COL18A1, COL28A1, COL9A3, COMMD1, COMMD10, COMMD4, COMMD5, COMMD7, COP1, COPE, COPS3, COPS4, COPS6, COPS9, COPZ1, COQ2, COQ3, COQ5, COQ9, COX14, COX16, COX17, COX4I1, COX4I2, COX5A, COX5B, COX6A1, COX6C, COX7A2, COX7B, COX8C, COXFA4, CPA1, CPA2, CPNE9, CPPED1, CPSF3, CPSF4L, CPSF6, CRIPT, CRISPLD2, CRMP1, CRTC3, CRY2, CRYBG2, CSE1L, CSRP1, CTNNA2, CTNNBL1, CTSA, CTSD, CTSH, CTSV, CUEDC2, CUTA, CUTC, CXorf38, CYB5A, CYC1, CYP2E1, CYP2R1, CYP46A1, CYP4B1, CYP7B1, CYREN, CYRIB, CYSTM1, CYTH2, CZIB, DAB1, DAD1, DALRD3, DBI, DCAF13, DCAF4, DCLRE1C, DCTN2, DCTPP1, DCXR, DDB2, DDHD2, DDIT3, DDRGK1, DDX31, DDX39A, DDX4, DDX41, DEAF1, DECR1, DECR2, DEDD2, DEGS1, DEGS2, DENND1C, DERL1, DERL3, DESI1, DGCR6L, DHCR24, DHODH, DHPS, DHRS1, DHRS11, DHRS12, DHRS7B, DHRSX, DHX15, DHX58, DIP2B, DISC1, DLL3, DMAC1, DMAP1, DMGDH, DMKN, DNAAF2, DNAJA1, DNAJA4, DNAJB6, DNAJB9, DNAJC18, DNAJC19, DNPEP, DNPH1, DNTTIP1, DOCK8, DOK5, DOLK, DPCD, DPEP1, DPF2, DPH3, DPM1, DPM2, DPM3, DPY19L4, DPY30, DRAM2, DRAP1, DRC8, DRG1, DTD1, DTYMK, DUS1L, DUSP11, DUSP12, DUSP22, DUSP5, DUSP7, DVL1, DYNAP, DYNC2I2, DYNC2LI1, DYNLL1, DYNLRB1, DYNLRB2, DYNLT1, DYRK4, E2F4, EAF2, EBNA1BP2, EBPL, ECHDC1, ECHS1, ECI1, ECI2, ECSIT, EDF1, EEF1A1, EEF1AKMT1, EEF1E1, EEF2KMT, EFNA4, EGF, EGFL7, EID1, EID3, EIF1AD, EIF1B, EIF2B3, EIF2D, EIF3D, EIF3E, EIF3G, EIF3H, EIF3M, EIF4A3, EIF4H, EIF6, EIPR1, ELANE, ELMOD2, ELOB, ELOC, ELOF1, ELOVL2, ELP3, ELP4, ELP6, EMC2, EMC3, EMC7, EMG1, ENO1, ENY2, EPCAM, EPHX1, ERAL1, ERCC1, ERG28, ERGIC1, ERH, ERI3, ERLN, ERVFRD-1, ESD, ESYT1, ETFRF1, ETNK2, ETNPPL, ETS1, EXOSC1, EXOSC2, EXOSC6, EXOSC8, EYA2, F2, FABP5, FADS3, FAHD2A, FAHD2B, FAIM, FAM117B, FAM149B1, FAM153A, FAM162A, FAM174A, FAM174B, FAM174C, FAM216A, FAM221A, FAM227B, FAM228A, FAM229B, FAM25C, FAM25G, FAM32A, FAM3B, FAM50A, FAM86B1, FAR1, FARSA, FASTKD3, FASTKD4, FBH1, FBLN5, FBP2, FBXL6, FBXO15, FBXO22, FBXO36, FBXO4, FBXO6, FBXO8, FBXW12, FBXW9, FEN1, FGD5, FH, FHIT, FHL3, FIBCD1, FIBP, FIGLA, FIS1, FKBP2, FKBP6, FKBPL, FLVCR2, FLYWCH2, FNDC4, FOXK2, FOXR1, FSD1, FTH1, FTSJ1, FUCA1, FUNDC1, FXN, G6PD, GABARAPL2, GABRP, GAD1, GADD45GIP1, GAL, GALK1, GALNT14, GALNT18, GAMT, GAS6, GATD3, GBE1, GC, GCAT, GCHFR, GCLC, GDF9, GEMIN2, GEMIN7, GET1, GET3, GFER, GFPT2, GFRA3, GFUS, GGCX, GGH, GGT1, GHITM, GIN1, GINS2, GK5, GLA, GLB1L2, GLMN, GLO1, GLRX, GLRX2, GLRX5, GLYATL3, GML, GMPPA, GMPR, GNAI3, GNAS, GOSR2, GOT1, GPAA1, GPC1, GPKOW, GPR137B, GPR160, GPS1, GPX1, GPX4, GRAMD1A, GRHPR, GRIA1, GRK4, GRK6, GRWD1, GSAP, GSR, GSS, GSTK1, GSTM3, GSTO1, GSTP1, GSTZ1, GTF2B, GTF2E1, GTF2E2, GTF2H2, GTF2H2C, GTF2H5, GTF3A, GTF3C6, GTSF1, GUK1, GUSB, GYG1, H2BC12, HACE1, HACL1, HADH, HADHB, HAGH, HARBI1, HARS1, HAT1, HAUS3, HAX1, HBP1, HBQ1, HCCS, HDC, HDDC2, HEXB, HEXIM2, HIBCH, HIF3A, HIGD1C, HIKESHI, HIP1, HIPK4, HMCES, HMG20A, HMGCL, HMGN1, HMOX2, HNRNPH2, HPS3, HRAS, HSBP1, HSCB, HSD11B1L, HSPA13, HSPA14, HSPA1A, HSPA1B, HSPA1L, HSPA8, HSPE1, HTR3C, HTRA2, HYLS1, IAH1, ICAM3, ID1, IDH2, IDH3A, IDH3B, IDH3G, IDI1, IER2, IFI27, IFI27L1, IFT25, IFT52, IFT57, IFTAP, IGFBP1, IGFBP6, IGSF9, IL17B, IL34, IL3RA, IL9, ILF2, IMP3, IMP4, IMPA2, IMPACT, INAFM1, INCA1, ING1, INO80C, INPP1, INSC, INSIG2, INTS10, INTS12, IQCB1, IRGM, ISCU, ISG20, ITGB1BP1, ITIH1, ITM2B, JAM2, JKAMP, JMJD6, JOSD2, JPT1, JUND, KARS1, KASH5, KCNE2, KCNIP4, KCNN4, KCNS3, KDELR3, KDSR, KGD4, KHK, KIF22, KIFBP, KLHDC9, KLHL12, KNSTRN, KPNA2, KPTN, KRABD1, KRT10, KRT19, KYAT3, KYNU, LACTB2, LAMTOR1, LAMTOR2, LAMTOR3, LAMTOR4, LAP3, LAPTM4A, LCMT1, LDHA, LDHC, LEPROTL1, LETMD1, LGALS1, LGALS4, LGALS8, LHFPL3, LHX4, LIMD2, LIN7B, LIPT1, LIPT2, LMAN2L, LMO1, LMO3, LOXL1, LRMDA, LRPAP1, LRR1, LRRC40, LRRC47, LRRC61, LRRIQ3, LSM1, LSM10, LSM2, LSM3, LSM4, LSM5, LSM6, LYPD5, LYPLA1, LYPLAL1, LYRM1, LYRM9, LYSMD4, MAD2L1BP, MAGOHB, MAJIN, MALSU1, MANBAL, MAP1LC3A, MAP1LC3B, MAP2K2, MAP3K6, MAP3K7CL, MAP4K1, MAP6D1, MAPK12, MARVELD1, MATK, MATN2, MB21D2, MBIP, MBP, MCAT, MCEE, MCM7, MCMBP, MCOLN1, MCTS1, MCUB, MDH1, MDH1B, MEA1, MEAF6, MED11, MED20, MED21, MED27, MED29, MED4, MED7, MEGF11, MEGF6, MEI1, MEIS3, METAP1, METTL1, METTL18, METTL22, METTL23, METTL25, METTL26, METTL5, MFAP3, MFF, MFSD12, MFSD8, MGAT5, MGMT, MGST1, MICALL2, MICOS13, MICU2, MINPP1, MIX23, MKKS, MLF1, MLH1, MLLT1, MMAB, MME, MND1, MOAP1, MOB2, MORF4L2, MORN2, MOS, MOSPD1, MPC1, MPDU1, MPHOSPH6, MPV17L2, MRFAP1, MRNIP, MRPL11, MRPL13, MRPL14, MRPL15, MRPL16, MRPL17, MRPL20, MRPL21, MRPL22, MRPL23, MRPL24, MRPL27, MRPL28, MRPL32, MRPL34, MRPL36, MRPL37, MRPL39, MRPL40, MRPL41, MRPL42, MRPL43, MRPL47, MRPL50, MRPL51, MRPL52, MRPL54, MRPL55, MRPL57, MRPL58, MRPS11, MRPS12, MRPS14, MRPS15, MRPS18C, MRPS2, MRPS21, MRPS23, MRPS25, MRPS28, MRPS30, MRPS6, MRPS7, MRPS9, MRRF, MSRB1, MSRB2, MT1E, MT1F, MT1G, MT1H, MT2A, MTCH1, MTERF3, MTFMT, MTFR1L, MTFR2, MTG2, MTLN, MTRES1, MTRR, MTX1, MTX2, MUC20, MUL1, MUTYH, MVB12A, MVP, MYCBP, MYDGF, MYG1, MYH13, MYL11, MYL12A, MYL4, MYL6, MYO1D, MYOM2, NAA10, NAA38, NADK2, NAPA, NAPB, NARF, NAT1, NCK2, NCLN, NCSTN, NDUFA1, NDUFA10, NDUFA11, NDUFA12, NDUFA2, NDUFA3, NDUFA5, NDUFA7, NDUFA8, NDUFA9, NDUFAB1, NDUFAF1, NDUFAF3, NDUFAF4, NDUFAF6, NDUFAF7, NDUFAF8, NDUFB1, NDUFB10, NDUFB11, NDUFB2, NDUFB3, NDUFB4, NDUFB5, NDUFB6, NDUFB7, NDUFC1, NDUFS3, NDUFS5, NDUFS6, NDUFS7, NDUFS8, NDUFV1, NDUFV3, NECAB1, NECAP1, NECAP2, NEDD8, NEIL2, NEK6, NENF, NEURL1, NFKB1, NFKBIB, NFU1, NGLY1, NHP2, NICN1, NICOL1, NIPSNAP2, NIT2, NKD2, NKIRAS1, NLRP12, NLRP5, NLRP7, NME4, NME5, NOAZFP, NOC4L, NOL12, NOP53, NOPCHAP1, NOSIP, NPAS1, NPIPB15, NPM1, NR2C2AP, NR2E3, NRG1, NSDHL, NSF, NSMCE1, NSMCE3, NSUN3, NT5C3B, NT5M, NTAN1, NTHL1, NTMT1, NTPCR, NUBP1, NUDC, NUDT1, NUDT11, NUDT16L1, NUDT2, NUDT5, NUDT7, NUMA1, NUP35, NUP54, NUP85, NUP93, NUTF2, NXPH1, NXT1, OARD1, OCA2, OCEL1, OCM2, OGFOD3, OLFM4, OLFML1, ORAI1, ORC4, ORMDL1, OSBP2, OSCP1, OSER1, OSGEPL1, OSR2, OST4, OSTC, OSTF1, OXSM, OXT, PABPC1L, PACC1, PACRGL, PAFAH1B3, PAICS, PANK1, PAOX, PAQR5, PARG, PARK7, PARP2, PARVB, PAXX, PBK, PBX1, PCCB, PCGF1, PCID2, PCYT2, PDCD10, PDCD2L, PDCD5, PDCL, PDCL3, PDE6D, PDE9A, PDF, PDGFA, PDGFRL, PDHA1, PDIK1L, PDLIM7, PDPK1, PDPN, PDXK, PEBP4, PEX16, PEX19, PEX2, PEX3, PEX39, PEX7, PFDN2, PGA4, PGAM1, PGLS, PGM2, PGM3, PHKG2, PHPT1, PHYHD1, PID1, PIERCE1, PIERCE2, PIGH, PIGK, PIGP, PIGT, PIGU, PIGV, PIH1D1, PIN1, PISD, PITHD1, PKD1L3, PKM, PKN1, PLA2G12A, PLA2G12B, PLA2G4C, PLA2G6, PLAA, PLAAT3, PLB1, PLCD3, PLCXD1, PLD3, PLEKHB1, PLGRKT, PLPP2, PLPP4, PLPPR1, PLRG1, PLXNA3, PMF1, PMPCB, PMVK, POC1A, POLD2, POLDIP2, POLE2, POLE3, POLE4, POLG2, POLR2B, POLR2C, POLR2E, POLR2F, POLR2G, POLR2I, POLR2L, POLR2M, POLR3H, POLR3K, POMP, POMZP3, PON3, POP4, POP5, POP7, POSTN, PPA2, PPIC, PPIE, PPIF, PPIL1, PPOX, PPP1R11, PPP1R16A, PPP1R7, PPP2R1B, PPP3CB, PPP3CC, PPT1, PPY, PQBP1, PRDX1, PRDX5, PRDX6, PRELID1, PRIM2, PRKAG1, PRKAR1A, PRKD2, PRKRA, PRL, PRPF31, PRPSAP2, PRR16, PRR5, PRR5L, PRSS27, PRXL2C, PSMA1, PSMA3, PSMA6, PSMB1, PSMB3, PSMB7, PSMC5, PSMD6, PSMD8, PSME1, PSMG2, PSMG3, PSTK, PSTPIP1, PTH2, PTPN6, PTS, PYGM, PYROXD1, QDPR, QRSL1, RAB11A, RAB11B, RAB13, RAB18, RAB1A, RAB21, RAB7A, RABAC1, RABIF, RABL3, RAD51, RAD51C, RAD54L, RALB, RALY, RALYL, RAMP1, RANBP1, RARB, RARRES2, RASGRF1, RBCK1, RBKS, RBM11, RBM4B, RBMS2, RBMX, RBX1, RCL1, RCN2, RDH14, REC114, RECQL4, REEP5, REEP6, RER1, REX1BD, RFC2, RFC4, RFXANK, RGCC, RGS10, RGS14, RGS19, RHBDD2, RHEB, RHNO1, RHOG, RIBC1, RIDA, RIIAD1, RIOK2, RLIG1, RLN1, RMDN1, RMI2, RMND1, RNASEH2A, RNASEH2C, RNASET2, RNF113A, RNF114, RNF130, RNF139, RNF14, RNF166, RNF181, RNF187, RNF2, RNF7, RNFT1, RNH1, ROMO1, ROPN1L, RPA2, RPAIN, RPE, RPL14, RPL19, RPL23, RPL34, RPL36AL, RPL39L, RPL6, RPP30, RPP40, RPS6KA1, RRAGB, RRP1, RRP36, RRP7A, RRP9, RSL24D1, RSPH14, RSPH9, RSRP1, RTCB, RTKN2, RTN1, RTN3, RUMY3, RUVBL1, RUVBL2, RXRB, SAMD12, SAMD3, SAMM50, SAP18, SAR1A, SARAF, SARDH, SAT1, SAYSD1, SBK3, SC5D, SCAND1, SCEL, SCGB3A2, SDC2, SDF2, SDF2L1, SDHA, SDHAF2, SDHAF3, SDHAF4, SDHB, SDHD, SDR42E1, SDS, SEC22C, SEC23B, SEC61G, SELENOK, SELENOM, SELENOT, SENP8, SEPHS2, SERF2, SERP1, SERPINB5, SERPINF1, SERPINI1, SERTM1, SF3A3, SF3B5, SFR1, SFXN4, SGCB, SGF29, SH3BGR, SHARPIN, SHC2, SHISA8, SHKBP1, SHLD1, SIAH1, SIGIRR, SIL1, SIRT3, SKA2, SKA3, SKIC8, SKP1, SLBP, SLC16A8, SLC25A11, SLC25A12, SLC25A14, SLC25A17, SLC25A39, SLC25A4, SLC25A5, SLC27A2, SLC27A5, SLC30A5, SLC33A2, SLC35A2, SLC35A5, SLC35B1, SLC35D2, SLC38A9, SLC39A3, SLC39A4, SLC3A1, SLC3A2, SLC41A3, SLC66A3, SLC9A3, SLCO2A1, SLIRP, SLIT3, SLX9, SMARCAL1, SMIM1, SMIM13, SMIM19, SMIM20, SMIM26, SMIM30, SMIM7, SMKR1, SMN1, SMUG1, SNAPC5, SNF8, SNRNP25, SNRNP35, SNRNP40, SNRPA1, SNRPE, SNTA1, SNTG2, SNU13, SNX17, SNX25, SNX3, SNX8, SOD1, SOD2, SPAG16, SPAG7, SPART, SPATA6L, SPATC1L, SPC25, SPCS1, SPESP1, SPG21, SPINK2, SPINK8, SPINT1, SPMIP9, SPRYD7, SQOR, SRA1, SRD5A1, SRM, SRP14, SRP19, SRP54, SRP68, SRP9, SRRD, SRSF12, SRSF2, SRSF9, SSBP2, SSR4, ST8SIA1, STAG3, STIMATE, STMN1, STN1, STRADB, STRN4, STUB1, STX12, STX3, STX4, STX5, STX8, SUB1, SUCLA2, SUCLG2, SUMO1, SUMO3, SUPT4H1, SUPV3L1, SURF1, SURF2, SUSD4, SVBP, SWI5, SYCP2L, SYS1, TADA2B, TAF12, TAF8, TAF9, TATDN1, TBC1D17, TBC1D7, TBCCD1, TCEA2, TCF15, TCL1A, TCL1B, TCP11, TCTA, TCTN1, TCTN3, TDP2, TDRD10, TEAD2, TECR, TEDC2, TEFM, TEKT5, TESC, TEX101, TEX264, TEX30, TFPT, TGFBR1, THAP10, THAP12, THAP7, THAP8, THNSL1, THRSP, THTPA, TIAL1, TIMCC, TIMD4, TIMM10, TIMM13, TIMM17A, TIMM17B, TIMM22, TIMM8A, TIMM9, TIMMDC1, TIMP2, TINF2, TJP3, TK1, TKTL1, TLE1, TLE6, TM2D3, TM9SF2, TMA7, TMBIM4, TMCO1, TMED1, TMED10, TMED2, TMED3, TMED5, TMEFF2, TMEM115, TMEM125, TMEM126A, TMEM141, TMEM143, TMEM147, TMEM14A, TMEM14B, TMEM14C, TMEM160, TMEM179B, TMEM18, TMEM185B, TMEM203, TMEM205, TMEM208, TMEM219, TMEM229B, TMEM231, TMEM243, TMEM248, TMEM252, TMEM254, TMEM255B, TMEM260, TMEM33, TMEM50A, TMEM53, TMEM54, TMEM61, TMEM68, TMEM80, TMOD1, TMPO, TMX2, TNFRSF11B, TNNC1, TNNI3, TNNT2, TOE1, TOLLIP, TOMM22, TOP1MT, TOR3A, TPD52, TPD52L2, TPGS2, TPI1, TPM1, TPMT, TPRG1, TPRKB, TRA2A, TRAIP, TRAPPC13, TRAPPC2L, TRAPPC4, TRAPPC6A, TRIAP1, TRIM13, TRIM37, TRIM39, TRIR, TRMO, TRMT1, TRMT44, TRMT61B, TRMU, TRPM5, TRUB2, TSACC, TSEN15, TSEN34, TSFM, TSG101, TSLIG1, TSPAN13, TSPAN14, TSPAN3, TSPAN7, TSPYL1, TSR3, TSTD3P, TTC17, TTC39C, TTC8, TTI2, TTLL9, TUBA1A, TUBA1B, TUBA1C, TUBA3D, TUBA4B, TUBB3, TUBB4B, TUFM, TUFT1, TVP23A, TVP23B, TWIST1, TXN, TXNDC12, TXNDC9, TXNL1, TXNL4A, TXNL4B, TXNRD2, TYK2, TYW5, U2AF1, UAP1, UBE2A, UBE2C, UBE2D1, UBE2E2, UBE2E3, UBE2F, UBE2G1, UBE2M, UBE2N, UBE2S, UBE2V2, UBL7, UBXN1, UBXN6, UBXN8, UCHL1, UCMA, UFC1, UFD1, ULK4, UMAD1, UMPS, UNC13C, UNC13D, UNC50, UNK, UPP1, UPRT, UQCC1, UQCC2, UQCC4, UQCC5, UQCR10, UQCR11, UQCRC2, UQCRQ, USB1, USP50, UTP11, UTP18, UXT, VAMP4, VAMP8, VAPA, VAPB, VDAC2, VDAC3, VMA12, VMA22, VMAC, VPS13C, VPS25, VPS26B, VPS28, VPS29, VPS35L, VPS37A, VPS4A, VRK1, VWA5A, VWF, WASHC3, WDR18, WDR25, WDR26, WDR4, WDR41, WDR46, WDR49, WDR53, WDR54, WDR74, WFDC10A, WRAP73, WSCD1, XRCC6, XTBD1, YARS2, YIF1A, YIF1B, YIPF1, YIPF2, YIPF3, YJU2, YRDC, YTHDF1, YWHAE, ZAR1, ZAR1L, ZBTB48, ZBTB7C, ZC2HC1B, ZDHHC1, ZDHHC12, ZDHHC2, ZDHHC24, ZDHHC3, ZDHHC4, ZFAND2A, ZFAND2B, ZFAND6, ZFP2, ZFP62, ZFYVE19, ZFYVE21, ZGLP1, ZGRF1, ZMAT5, ZMYND19, ZNF132, ZNF207, ZNF22, ZNF222, ZNF256, ZNF267, ZNF385B, ZNF394, ZNF404, ZNF433, ZNF473, ZNF540, ZNF559, ZNF57, ZNF571, ZNF599, ZNF670, ZNF706, ZNF71, ZNF77, ZNF775, ZNF799, ZNF816, ZNF83, ZNF84, ZNF846, ZNF875, ZNF883, ZNF93, ZNG1A, ZNG1B, ZNHIT1, ZNHIT2, ZNRD2, ZP1, ZP2, ZP3, ZP4, ZPR1, ZSCAN16, ZSCAN5A
